Paper: PMC4201887
Source: Rummagene, which extracts columns of genes from supplementary tables. Genes are given as human symbols even where the study used another organism, and not in the table's order.

Column: v1.xml-Table_1-Gene
Genes (8): CCL22 IL6 CCL2 IL18 CXCL1 CCL4 CCL3 CCL5
